Gene lists read by software from the paper's tables and supplementary files (Rummagene). Names were converted to human gene symbols, whatever the organism studied; row order is not kept.

Genes (12): ITGA8, SH3GL2, FAM171A2, RAB29, FYN, DYRK1A, TRIM40, TMEM163, SNCA, RIT2, MCCC1, FAM47E
Column: 41531_2025_967_MOESM2_ESM.xlsx-Supplementary_Table_5-Unnamed_3

Genes (13): SPPL2B, ITPKB, RNF141, RIT2, RAB29, SNCA, BRIP1, FYN, GBF1, TMEM175, GCH1, GPNMB, FAM47E
Column: 41531_2025_967_MOESM2_ESM.xlsx-Supplementary_Table_5-Unnamed_9

Genes (12): RIT2, MCCC1, GCH1, ITPKB, SCARB2, ASXL3, TMEM175, FYN, BST1, HIP1R, RNF141, SH3GL2
Column: 41531_2025_967_MOESM2_ESM.xlsx-Supplementary_Table_5-Unnamed_15

Genes (14): MCCC1, RNF141, GPNMB, TMEM175, SNCA, CD19, LCORL, RAB29, GBA1, BST1, HIP1R, FYN, SH3GL2, ELOVL7
Column: 41531_2025_967_MOESM2_ESM.xlsx-Supplementary_Table_5-Unnamed_21

Paper: PMC12229533
